Gene lists read by software from the paper's tables and supplementary files (Rummagene). Names were converted to human gene symbols, whatever the organism studied; row order is not kept.

Genes (5): C2, C5, C4A, C3, C6
Column: jpm-12-00764.nxml--Marker
Caption: layer of the model. Details of the parameter of each layer are shown in **Table 2**  Detailed parameter of the model used in this study-C1C2C3C4C5C6

Paper: PMC9145898
